Paper: PMC8974106
Source: Rummagene, which extracts columns of genes from supplementary tables. Genes are given as human symbols even where the study used another organism, and not in the table's order.

Column: KBIE_13_2045835.nxml--Gene
Caption: least 3 times. The primers used for RT–qPCR and semiquantitative RT–PCR are listed in **Table 2**  Sequences of PCR primersRT-qPCR primerATOH1HPRT1Semi-quantitative RT-PCR primerPAX2SOX2PAX8POU4F3MYO7AGAPDH
Genes (8): ATOH1, GAPDH, HPRT1, MYO7A, PAX2, PAX8, POU4F3, SOX2
